Paper: PMC8550953
Source: Rummagene, which extracts columns of genes from supplementary tables. Genes are given as human symbols even where the study used another organism, and not in the table's order.

Column: 41375_2021_1198_MOESM1_ESM.docx-2-Marker
Caption: CD8+ T cells in PB from CLL patients was 61.5 ± 8.39% (Supplementary Fig. **1A–C**)  Supplementary Figure Legends and Tables
Genes (16): CCR7, CD19, CD3E, CD4, CD44, CD5, CD8A, CX3CR1, EOMES, GZMB, IFNG, IL7R, ITGAM, LAG3, PTPRC, TNF
